Paper: PMC11045583
Source: Rummagene, which extracts columns of genes from supplementary tables. Genes are given as human symbols even where the study used another organism, and not in the table's order.

Column: 10238_2024_Article_1343.nxml-Table_2-Unnamed_0
Genes (5): TBX21 IL4 IL17A IL10 GATA3

Column: 10238_2024_1343_MOESM1_ESM.docx-0-lncRNA_Name; 10238_2024_1343_MOESM1_ESM.docx-1-GeneName
Genes (8): ACTB PLCB2 SMAD7 PTPRE ADGRE5 PTPN6 NAMPT RGS14
